Paper: PMC4092218
Source: Rummagene, which extracts columns of genes from supplementary tables. Genes are given as human symbols even where the study used another organism, and not in the table's order.

Column: 12864_2013_6221_MOESM1_ESM.xlsx-Blad1-Associated_Gene_Name
Caption: the QTL regions, 489 genes (unique Ensembl Gene IDs) were mapped (see Additional file **1**)  Additional file 1: All 489 genes found in QTL regions as reported in Table 1. The genes are mapped on build10.2. Ensemble gene id was given, start and end of the gene, the status of the transcript and gene and when known the gene name and function. (XLSX 45 KB)
Genes (310): ITGB1BP1, ARHGEF15, DYNC1H1, POLR2A, GABARAP, DPF3, COL28A1, SELENOP, LIN52, EXOC1, MYOZ1, RNASEK, BHLHA9, DUSP28, PPP3CB, ANKMY1, ODAD2, COQ6, SPINK2, CNTROB, TMED10, DUSP29, PKN2, FCF1, SPNS3, CRLF3, TP53, IL1A, KDM6B, GGT6, IL1B, SPNS2, TRPC6, POFUT4, SLC16A13, ALOX12, RPS6KL1, BARX1, OTOS, NR2F2, KIF3A, PSMD11, SRD5A3, MYO1D, ACADVL, SPACA3, ADAMTSL3, NDUFA10, CDH23, SLC16A11, FRMD4A, BATF, MIOS, ATP2A3, DDX18, DYNC2H1, VSX2, ENTPD5, ZCCHC10, NUDT13, IQGAP1, EIF4A1, ACYP1, TTLL5, PROX2, KYAT3, SPEM2, MMP20, ALOX15B, EIF2B2, ZNF804B, YBX2, CEP126, KAT6B, KCNA4, COPS9, TIMM22, KCTD11, P4HA1, MAP9, MYBBP1A, PLSCR3, UBE2G1, MRPS16, PFAS, NLGN2, AP3B2, IAH1, POLR1B, NUMB, ZSWIM8, NPY1R, PAIP1, UBL7, AP3M1, CRACD, HMGCS1, FGF10, APBB2, MMP8, MMP1, PPAT, PSEN1, ZC2HC1C, CHCHD1, ADAP2, RBM25, DGKH, KCNAB3, PDE8A, ZBTB35, ALDH6A1, CPEB1, TMEM107, SYNPO2L, DNAL1, AREL1, ZC3H6, ZFYVE1, MMP27, TMEM102, FBXO4, SYNDIG1L, CBX3, ZNF503, RAB18, FSD2, NGEF, PNMA1, NPY5R, FOS, PRPF18, TMEM95, ALOX12B, SLC25A35, PER1, DNAJB12, SLC30A9, BNC1, CHST3, PGF, AFF4, GHR, CLDN7, MMP7, VCL, USP54, SHROOM1, CTC1, RAMAC, CEP135, STARD5, PAICS, SOWAHA, ZBTB4, ARFIP1, ACAP1, FHDC1, ASGR2, ECD, UCHL1, CKAP2L, RHBDL3, AASDH, GTF2B, NEU2, ISCA2, FXR2, SOX15, CPSF3, CHRNB1, MND1, DCUN1D5, DLST, PHF23, ADAM17, NNT, CFAP70, ABR, PAPLN, ANAPC16, TM6SF1, FBLN7, SNX10, NT5DC4, LEAP2, MMP12, HOPX, SPEM1, MKX, PTGR2, ANKFY1, ACOT6, NPC2, REST, GUCY2D, ANXA7, ZC3H8, BEND4, SAXO2, PSAP, CAMK2G, MCU, GDF9, ARL9, ACOT4, RNF135, RPL26, ATG16L1, RNF222, SAMD8, CLK3, TKTL2, BIRC2, PLAU, BTBD1, RANGRF, TRIM2, RPS17, MLH3, BORCS6, FGF11, TMEM33, NAA38, MICU1, AURKB, PTPDC1, ARRDC4, LTBP1, TGFB3, EPC2, YAP1, YWHAQ, SMTNL2, QTMAN, PDCL2, MBOAT2, LIMCH1, CLEC10A, KRABD2, NDST2, TLL1, TTL, VRTN, KDR, VAMP2, CCL28, TMEM154, HES7, WHAMM, ASCC1, TLNRD1, CCDC152, TRAPPC1, ARID3B, TAF1B, DNAH2, BCL6B, SENP3, ZNF207, AKAP11, MMP13, NFE2L3, NEK9, OXCT1, ODF4, NMU, PLA2G12B, DNAJC9, EFNB3, TMEM256, CDK5R1, CHD3, WRAP53, RHOT1, SRP72, SAT2, ASAP2, INPP5D, HSPA4, ANGPTL5, UQCRQ, RGCC, TEFM, PRKD1, WDFY3, OIT3, CCNI2, CYB5D2, MSS51, TEKT1, TSPAN5, MMP10, IL4, MPP7, NSUN7, TMEM98, ZNF410, TMC3, LTBP2, CTDNEP1, SEC24C, FAM161B, HOMER2, GPC1, SH3GL3, FLVCR2, SPOCK2, ATP1B2, ADK
